Paper: PMC11183265
Source: Rummagene, which extracts columns of genes from supplementary tables. Genes are given as human symbols even where the study used another organism, and not in the table's order.

Column: 41467_2024_49106_MOESM4_ESM.xlsx-state_1-Unnamed_0
Genes (382): ADA2, AEBP2, AHRR, ALKBH3, ALX4, ARID3A, ARID5B, ARNT2, ASH1L, ASXL2, ATF1, ATF2, ATF3, ATM, AUTS2, BACH1, BARX2, BCL3, BCL6B, BCLAF1, BDP1, BRCA1, BRF1, BRF2, CASP8AP2, CAVIN1, CBX3, CBX5, CBX7, CC2D1A, CCNT2, CDC73, CDKN2AIP, CEBPB, CEBPD, CEBPZ, CENPT, CHAF1B, CHAMP1, CHD4, CIC, CIITA, CLOCK, COBLL1, CREB1, CREB3L4, CREBBP, CSHL1, CTCFL, CUX1, DACH1, DBP, DDX54, DICER1, DIDO1, DLX4, DMRT1, DNMT1, DNMT3A, DROSHA, DYRK1A, E2F2, E2F4, E2F5, E2F6, E4F1, EBF1, EGR3, EHF, ELF1, ELF2, ELF4, ELF5, ELK1, ELK3, ELK4, ERG, ESR1, ESRRA, ETS1, ETV1, ETV2, ETV3, ETV4, ETV5, EWSR1, FEV, FHL2, FIGLA, FLI1, FOSL1, FOSL2, FOXA1, FOXA2, FOXC1, FOXD2, FOXG1, FOXJ2, FOXM1, FOXN3, FOXO3, FOXP2, FXR1, GABPA, GATA1, GATA2, GATA4, GLI4, GLIS1, GLIS3, GTF2B, GTF2E2, GTF2F1, GTF2IRD1, GTF3A, GTF3C2, HAVCR2, HCFC1, HDAC1, HDAC4, HES5, HES7, HEY2, HHEX, HMG20B, HMGN3, HNF4A, HNF4G, HOXA1, HOXA2, HOXA7, HOXB4, HOXB6, HOXD11, HSD17B8, HSF2, HSFY2, ID1, ID2, IK, INSM2, IRF1, IRF3, IRF4, IRF9, JDP2, JUN, KAT2A, KAT2B, KDM1A, KDM4A, KLF1, KLF12, KLF14, KLF4, KLF7, LCORL, LHX2, LHX9, LMNB2, LMO2, LMO4, LMX1B, MAFF, MBD4, MCM2, MCM3, MORC2, MTA3, MXD1, MYBL1, MYBL2, MYF6, MYOCD, MYOG, MZF1, NANOG, NELFE, NFATC1, NFE2, NFIC, NFKBIA, NFRKB, NFYA, NFYB, NPAT, NR0B1, NR1D1, NR1H2, NR1H3, NR2C2, NR2F2, NR2F6, NR3C1, NR4A1, NRF1, NSD2, NUFIP1, NUP153, OVOL3, PAX5, PAX6, PAX8, PBX3, PCGF2, PHF2, PHF8, PITX1, PLAGL1, PML, POLR3A, POLR3G, POU2F2, PPARGC1A, PTTG1, RAG1, RALA, RBL1, RBM15, RELA, REST, RFX5, RFX7, RLF, RORA, RPS6KA5, RUNX3, RUVBL1, RUVBL2, RXRA, RXRB, RYBP, SAFB2, SALL4, SETD1A, SETDB1, SETX, SIPA1, SIRT3, SIRT6, SIX2, SIX4, SIX5, SMARCB1, SMARCC1, SMARCC2, SNIP1, SOX11, SOX15, SOX9, SP1, SP2, SP4, SPTBN1, SPZ1, SREBF1, SREBF2, SRF, STAT1, STAT5A, SUMO1, SUPT20H, TAF1, TAF7, TAF9B, TAL1, TBL1XR1, TBP, TBPL1, TBX1, TBX20, TBX5, TCF12, TCF3, TCF7L2, TDRD3, TEAD2, TEAD4, TERT, TET1, TFAM, TFAP2A, TFAP2B, TFAP2C, TFCP2, TFCP2L1, THAP1, THAP11, TOP2B, TP73, TRIM28, TSHZ1, UBE2I, UBP1, UBTF, USF1, USF2, WRNIP1, XRCC4, YY1, ZBED5, ZBTB1, ZBTB12, ZBTB18, ZBTB24, ZBTB33, ZBTB44, ZBTB7A, ZBTB7B, ZBTB7C, ZC3H11A, ZEB1, ZFHX3, ZFP82, ZKSCAN1, ZMIZ1, ZMYM2, ZNF10, ZNF101, ZNF112, ZNF133, ZNF134, ZNF143, ZNF146, ZNF175, ZNF184, ZNF197, ZNF213, ZNF217, ZNF239, ZNF250, ZNF257, ZNF260, ZNF30, ZNF329, ZNF331, ZNF362, ZNF37A, ZNF384, ZNF391, ZNF394, ZNF407, ZNF419, ZNF423, ZNF445, ZNF454, ZNF501, ZNF507, ZNF524, ZNF528, ZNF549, ZNF561, ZNF563, ZNF582, ZNF585B, ZNF592, ZNF595, ZNF597, ZNF623, ZNF660, ZNF667, ZNF669, ZNF677, ZNF680, ZNF704, ZNF711, ZNF766, ZNF784, ZNF8, ZNF816, ZNF84, ZNF843, ZNF85, ZSCAN10, ZSCAN2, ZSCAN21, ZSCAN29, ZSCAN30, ZSCAN31, ZSCAN5B, ZSCAN5C, ZZZ3

Column: 41467_2024_49106_MOESM4_ESM.xlsx-state_2-Unnamed_0
Genes (194): ADA2, ADNP, AEBP2, ALKBH3, ARID3A, ARL6IP5, ASH1L, ATF3, ATOH8, BANP, BARHL1, BARX1, BCL11A, BCL3, BCLAF1, BDP1, BRCA2, BRF1, CARM1, CASP8AP2, CEBPB, CEBPD, CEBPZ, CREB3L4, CSHL1, CUX1, DBP, DIDO1, DLX4, DNMT1, DNMT3A, DYRK1A, E2F2, E4F1, EBNA1BP2, ELF2, ELF5, ELK1, ELK4, ETS1, ETV5, EWSR1, FLI1, FOXC1, FOXD1, FOXD2, FOXM1, FOXN3, FOXO3, FXR1, GFI1B, GLI1, GLI3, GLIS2, GLIS3, GMEB2, GTF2B, GTF3A, GUCY1B1, HCFC1, HDAC4, HDGF, HES1, HEY2, HIC2, HINFP, HMGB2, HOXA1, HOXA10, HOXC6, ID2, IRF1, IRF3, IRF5, JDP2, KAT2A, KDM1A, KLF11, KLF14, KLF16, MBD4, MEF2C, MSC, MSX1, MTA3, MXI1, MYBL1, MYBL2, MYC, NAB2, NCOA2, NELFA, NELFE, NFATC1, NFE2L1, NFRKB, NPAT, NR0B1, NR2C2, NR4A2, NRF1, NUP153, OVOL3, PAX5, PHB2, PIAS3, PML, POLR3A, POU2F2, POU5F1, PRKDC, PSIP1, RCOR2, RELA, RLF, RORA, RPA1, RXRA, SETD1A, SETX, SFMBT1, SIN3A, SIX5, SOX15, SP4, SP8, SRF, STAT1, STAT5A, SUPT20H, TAF7, TAL1, TASOR, TBX19, TEAD4, TFEB, THAP1, THAP11, TLX2, TOP2B, TOX4, TP63, TRIP13, TRRAP, VHL, VSX2, WRN, WRNIP1, YY1, YY2, ZBTB33, ZBTB7B, ZC3H11A, ZEB1, ZFHX3, ZFP28, ZKSCAN1, ZMIZ1, ZNF146, ZNF19, ZNF236, ZNF250, ZNF274, ZNF292, ZNF34, ZNF354B, ZNF404, ZNF407, ZNF423, ZNF426, ZNF507, ZNF524, ZNF532, ZNF558, ZNF577, ZNF579, ZNF582, ZNF584, ZNF595, ZNF618, ZNF622, ZNF654, ZNF664, ZNF680, ZNF697, ZNF704, ZNF711, ZNF774, ZNF784, ZNF8, ZNF84, ZSCAN10, ZSCAN2, ZSCAN5B

Column: 41467_2024_49106_MOESM4_ESM.xlsx-state_3-Unnamed_0
Genes (444): AHR, AIRE, ALX3, ALX4, AR, ARID3B, ARID5B, ARNT, ARX, ASCL2, ASXL1, ATF3, ATF5, ATXN7L3, BACH2, BATF, BBX, BCL11B, BCL6B, BDP1, BPTF, BRF1, CARM1, CBX7, CD7, CDC5L, CEBPA, CEBPB, CEBPD, CEBPE, CEBPG, CEBPZ, CHD1, CNOT3, COBLL1, CREB1, CRX, CSHL1, CTBP2, CUX1, DBP, DDIT3, DLX1, DLX2, DMBX1, DMRT1, DMRTA2, DMRTC2, DMTF1, DUXA, E2F1, E2F4, E2F7, E2F8, EBF1, EBF2, EBNA1BP2, EGR1, EGR4, ELF2, ELF5, ELK3, EMX1, EMX2, EN1, EN2, EOMES, EP300, EPAS1, EPC1, ERF, ESR1, ESRRA, ESRRB, ESRRG, ESX1, ETS2, EVX1, EYA2, F10, FEV, FGF9, FIGLA, FOSB, FOSL1, FOXA1, FOXA2, FOXA3, FOXC1, FOXC2, FOXD1, FOXD2, FOXD3, FOXI1, FOXJ2, FOXJ3, FOXL1, FOXO1, FOXO6, FOXP3, FOXQ1, FUS, GATA1, GATA2, GATA3, GATA4, GATA5, GATA6, GC, GCM1, GFI1, GFI1B, GLI1, GLIS2, GLIS3, GREB1, GRHL1, GSC, GSC2, GSX1, GSX2, GTF2A2, GTF3A, GZF1, HAND1, HBZ, HDAC11, HDX, HES1, HIC2, HIF1A, HLF, HMBOX1, HMG20B, HMGA2, HMGB1, HMX1, HMX2, HMX3, HNF1A, HNF4A, HOXA1, HOXA2, HOXA4, HOXA5, HOXA9, HOXB1, HOXB3, HOXB4, HOXB5, HOXB6, HOXB7, HOXB8, HOXC4, HOXC5, HOXD1, HOXD11, HSF1, HSF2, HSFY2, IKZF1, INSM2, IRF1, IRF4, IRF5, IRF7, IRF8, IRF9, IRX6, ISL1, JAZF1, JUNB, JUND, KDM5B, KDM7A, KLF1, KLF11, KLF15, KLF16, KLF4, LBX2, LEF1, LHX1, LHX2, LHX4, LHX5, LMO2, LMTK3, MAF, MAFF, MAFG, MAFK, MAP3K7, MAZ, MECOM, MED16, MEIS1, MEIS2, MEIS3, MIXL1, MORC2, MSC, MTERF1, MYB, MYF6, MYOCD, MYOD1, MYOG, NAB2, NACC1, NANOG, NCOA6, NEUROG3, NFAT5, NFE2, NFE2L2, NFE2L3, NFIB, NFIC, NFIL3, NFIX, NFKB1, NFKB2, NFKBIA, NFKBIZ, NFXL1, NFYC, NKX2-3, NKX2-4, NKX3-2, NKX6-2, NOBOX, NONO, NOTO, NR0B1, NR1H2, NR1H4, NR1I2, NR2C2, NR2F1, NR2F2, NR3C1, NR4A1, NR4A2, NUCKS1, OLIG2, ONECUT2, ONECUT3, OSR1, OTP, PAX1, PAX7, PAX8, PAX9, PBRM1, PBX1, PBX3, PCGF1, PDX1, PGM3, PGR, PHOX2A, PHOX2B, PIAS3, PITX1, PKNOX2, PLAG1, PLAGL1, PLXNA2, PML, POU1F1, POU2AF1, POU2F1, POU3F1, POU3F2, POU3F4, POU5F1, POU6F2, PPARA, PPARG, PPARGC1A, PRDM1, PRDM14, PRDM4, PRMT5, PROP1, PRRX1, PRRX2, PSMB5, PTEN, RAG1, RARA, RARB, RAX, RAX2, RBPJ, RELA, REPIN1, REST, RFX3, RFX4, RNF2, RREB1, RUNX1, RXRB, SALL1, SALL4, SCRT1, SCX, SFMBT1, SHOX, SHOX2, SIRT6, SMAD3, SMAD4, SMAD5, SMARCA4, SMARCA5, SMARCB1, SMARCC1, SMURF2, SOAT1, SOX1, SOX10, SOX11, SOX12, SOX15, SOX17, SOX2, SOX3, SOX9, SP2, SP3, SP8, SPDEF, SPEN, SPI1, SREBF1, STAT1, STAT2, STAT3, STAT5A, STAT5B, STN1, TAF4B, TAL1, TBR1, TBX1, TBX18, TBX20, TBX4, TCF21, TCF3, TCF4, TCF7, TCF7L1, TCF7L2, TEAD1, TEAD4, TEF, TERF2, TET1, TFAP2A, TFAP2C, TFAP4, TFCP2, THRA, THRAP3, TLR4, TLX2, TLX3, TNFRSF25, TP53, TP73, TRIM28, TRIM63, TSG101, UBN1, UNCX, USP7, VAX1, VAX2, VDR, VSX1, VSX2, WNT5A, WT1, ZBED4, ZBED6, ZBTB17, ZBTB18, ZBTB49, ZFP36, ZFP91, ZIC1, ZIC4, ZIM3, ZMYM2, ZNF133, ZNF146, ZNF20, ZNF214, ZNF217, ZNF22, ZNF257, ZNF263, ZNF274, ZNF282, ZNF322, ZNF329, ZNF331, ZNF33A, ZNF34, ZNF350, ZNF384, ZNF418, ZNF423, ZNF502, ZNF513, ZNF514, ZNF524, ZNF548, ZNF558, ZNF561, ZNF582, ZNF585B, ZNF596, ZNF622, ZNF623, ZNF628, ZNF660, ZNF667, ZNF707, ZNF746, ZNF75A, ZNF777, ZNF837, ZNF843, ZNF85, ZNF92, ZSCAN16, ZSCAN21, ZSCAN30, ZSCAN4
